Paper: PMC4872834
Gene lists read by software from the paper's tables and supplementary files (Rummagene). Names were converted to human gene symbols, whatever the organism studied; row order is not kept.

Column: NIHMS65958-supplement-Supplementary_Table_4.xlsx-Sheet1-Supplementary_Table_4_Transcripts_expressed_at_lower_levels_in_group_A_8-cell_colonies_Fold_change_log20_5_P_0_01
Caption: groups of colonies, A and B (Fig. 4b). Differentially expressed transcripts are shown in **Supplementary Tables 4**
Genes (6): ATP5MF, BCAP29, GTF2H2, MRPL33, SRI, YY1

Column: NIHMS65958-supplement-Supplementary_Table_6.xlsx-Sheet1-Unnamed_2
Caption: and their Annexin partners that are induced on differentiation, arguing they represented balanced colonies (**Supplementary Table 6**)
Genes (7): ANXA1, ANXA2, ANXA3, ANXA5, S100A10, S100A11, S100A2

Column: NIHMS65958-supplement-Supplementary_Table_5.xlsx-Sheet1-Supplementary_Table_5_Transcripts_expressed_at_higher_levels_in_group_B_8-cell_colonies_Fold_change_log20_5_P_0_001
Caption: and B (Fig. 4b). Differentially expressed transcripts are shown in Supplementary Tables 4 and **5**
Genes (28): ANXA1, ANXA2, ANXA5, API5, ATP5MF, ATP5MJ, C11orf58, CACYBP, CAND1, CAP1, CBX5, CCDC59, CLNS1A, CSE1L, CTNNAL1, CYCS, DBI, EBNA1BP2, EFNB2, EIF2S1, ERH, EZR, FKBP1A, GDI2, GLO1, MICOS10, RIMOC1, ZNG1A

Column: NIHMS65958-supplement-Supplementary_Table_5.xlsx-Sheet1-Unnamed_1
Caption: and B (Fig. 4b). Differentially expressed transcripts are shown in Supplementary Tables 4 and **5**
Genes (24): HIGD1A, HNRNPA1, HSP90AA1, HSP90AB1, HSPH1, KRT5, KRT6C, LAPTM4A, MT2A, MYL12A, MYL12B, MYO1B, NCOA4, NDUFA1, NDUFS6, ODC1, PA2G4, PITPNB, PLS3, POLR2B, POMP, PPIAL4A, PRDX1, PSMB4

Column: NIHMS65958-supplement-Supplementary_Table_5.xlsx-Sheet1-Unnamed_3
Caption: and B (Fig. 4b). Differentially expressed transcripts are shown in Supplementary Tables 4 and **5**
Genes (22): ATP5MK, MTREX, SERPINB2, SERPINB5, SMC2, SNRPF, SOD1, SRP14, SRSF3, SSBP1, SUPT16H, TCP1, TFAM, TJP1, TMSB10, TRMT112, UQCRHL, USO1, UTP15, XRCC5, YWHAB, YWHAE

Column: NIHMS65958-supplement-Supplementary_Table_1.xlsx-NFSK_Y27632_balanced_SuppFig6a-Clone_9; NIHMS65958-supplement-Supplementary_Table_1.xlsx-NFSK_Y27632_balanced_SuppFig6a-Clone_12; NIHMS65958-supplement-Supplementary_Table_1.xlsx-NFSK_Y27632_balanced_SuppFig6a-Clone_16; NIHMS65958-supplement-Supplementary_Table_1.xlsx-NFSK_Y27632_balanced_SuppFig6a-Clone_20; NIHMS65958-supplement-Supplementary_Table_1.xlsx-NFSK_Y27632_balanced_SuppFig6a-Clone_21; and 5 more
Caption: for 81 colonies, with a final size between 2-722 cells (Fig. 1d,e; Fig. 2; **Supplementary Table 1**)
Genes (7): BAG6, C6orf47, CLIC1, GEN1, GPANK1, MSH5, PRB3

Column: NIHMS65958-supplement-Supplementary_Table_1.xlsx-NFSK_Y27632_balanced_SuppFig6a-Clone_14; NIHMS65958-supplement-Supplementary_Table_1.xlsx-NFSK_Healed_colonies_Fig7i-Clone_2; NIHMS65958-supplement-Supplementary_Table_1.xlsx-NFSK_Healed_colonies_Fig7i-Clone_5; NIHMS65958-supplement-Supplementary_Table_1.xlsx-NFSK_Healed_colonies_Fig7i-Clone_8; NIHMS65958-supplement-Supplementary_Table_1.xlsx-NFSK_Healed_colonies_Fig7i-Clone_14; and 3 more
Caption: for 81 colonies, with a final size between 2-722 cells (Fig. 1d,e; Fig. 2; **Supplementary Table 1**)
Genes (6): BAG6, C6orf47, CLIC1, GEN1, GPANK1, PRB3

Column: NIHMS65958-supplement-Supplementary_Table_1.xlsx-NFSK_Y27632_balanced_SuppFig6a-Clone_18; NIHMS65958-supplement-Supplementary_Table_1.xlsx-NFSK_Migrating_Front_Fig7g-Clone_4; NIHMS65958-supplement-Supplementary_Table_1.xlsx-NFSK_Proliferating_Zone_Fig7h-Clone_17; NIHMS65958-supplement-Supplementary_Table_1.xlsx-NFSK_Proliferating_Zone_Fig7h-Clone_20; NIHMS65958-supplement-Supplementary_Table_1.xlsx-NFSK_Proliferating_Zone_Fig7h-Clone_25; and 10 more
Caption: for 81 colonies, with a final size between 2-722 cells (Fig. 1d,e; Fig. 2; **Supplementary Table 1**)
Genes (5): BAG6, C6orf47, GEN1, GPANK1, PRB3
